Gene lists read by software from the paper's tables and supplementary files (Rummagene). Names were converted to human gene symbols, whatever the organism studied; row order is not kept.

Genes (48): ABTB3, ALDH1A2, AQP9, ASCL2, CCL23, CCL3, CCL5, CD69, CISH, D2HGDH, DCUN1D3, DUSP5, ECHDC3, EGR1, ENPP2, FCGR2B, GNLY, GOLGA8B, HAL, HBEGF, IER3, IFITM1, IL17RB, KLHL3, LGALS12, LST1, LTB, MANBA, MMD, MYB, NFS1, NOD2, OSBPL3, PCED1B, PHLDA1, PIM1, PMP22, PTGER3, RGS1, RNF144A, SFXN1, SOCS1, SORL1, TFDP1, TMEM71, TNFSF11, UPP1, VNN2
Column: v1.xml-Table_1-GeneName

Paper: PMC3505599
